Gene lists read by software from the paper's tables and supplementary files (Rummagene). Names were converted to human gene symbols, whatever the organism studied; row order is not kept.

Genes (9): CDH1, CSF1R, BRAF, ALK, APC, CDKN2A, ATM, CTNNB1, AKT1
Column: mmc1.docx-1-ABL1
Caption: Supplementary material 1

Genes (9): GNA11, ERBB2, FLT3, FGFR1, FGFR3, ERBB4, FGFR2, FBXW7, EZH2
Column: mmc1.docx-1-EGFR
Caption: Supplementary material 1

Genes (9): IDH2, KDR, HNF1A, GNAS, JAK3, HRAS, JAK2, IDH1, KIT
Column: mmc1.docx-1-GNAQ
Caption: Supplementary material 1

Genes (9): PTEN, PIK3CA, MPL, MET, NRAS, MLH1, NOTCH1, NPM1, PDGFRA
Column: mmc1.docx-1-KRAS
Caption: Supplementary material 1

Genes (9): RET, SMAD4, TP53, SMO, VHL, RB1, SMARCB1, SRC, STK11
Column: mmc1.docx-1-PTPN11
Caption: Supplementary material 1

Paper: PMC6745508
